Paper: PMC12505730 (part 3 of 3)
Source: Rummagene, which extracts columns of genes from supplementary tables. Genes are given as human symbols even where the study used another organism, and not in the table's order.

Column: 13567_2025_1618_MOESM10_ESM.xlsx-IRGs_background-1546_IRGs_downloaded_from_databases_as_background_list
Genes (1298): ABCB10, ABCB9, ABI1, ACAD8, ACBD3, ACE, ACKR3, ACKR4, ACSBG1, ACTB, ACTG1, ACTR10, ACTR1A, ACTR2, ACTR3, ACTR3B, ACVR1, ACVR1B, ACVR1C, ACVR2A, ACVR2B, ADA, ADAM8, ADAR, ADORA2B, ADRM1, AHNAK2, AICDA, AKIRIN2, AKT1, AKT3, ALAS1, ALAS2, ALCAM, ALPK1, ALYREF, AMH, AMHR2, ANKHD1, ANKRD17, ANO6, ANTXR1, ANTXR2, ANTXRL, ANXA1, ANXA2, APAF1, APOA1, ARF1, ARF6, ARHGEF12, ARHGEF26, ARL8A, ARL8B, ARPC1A, ARPC1B, ARPC2, ARPC3, ARPC4, ARPC5, ARPC5L, ARSL, ATG12, ATG16L1, ATG5, ATM, ATR, AZI2, B2M, BACH2, BAK1, BAMBI, BANK1, BATF3, BCL10, BCL11B, BCL2, BCL2L1, BCL2L11, BCL6, BCR, BID, BIRC2, BLK, BLNK, BMP2, BMP4, BMP5, BMP6, BMP7, BMP8A, BMPR1A, BMPR1B, BMPR2, BMX, BNIP3, BRAF, BRCC3, BRK1, BSG, BST1, BTK, BTN1A1, C1QA, C1QB, C1QBP, C1R, C1S, C3, C3AR1, C4A, C4BPA, C4BPB, C5, C5AR1, C6, C7, C8A, C8B, CACTIN, CADM1, CADM3, CALCOCO2, CALM1, CALM2, CALML3, CALML4, CALR, CALR3, CAMK4, CAMP, CARD11, CARD8, CARD9, CASP1, CASP10, CASP3, CASP6, CASP7, CASP8, CASP9, CASR, CAT, CAV1, CBLB, CCL1, CCL17, CCL19, CCL26, CCL4, CCL5, CCN3, CCNB2, CCNB3, CCND1, CCND2, CCND3, CCNG2, CCR10, CCR2, CCR4, CCR5, CCR6, CCR7, CCR8, CCR9, CD14, CD180, CD1C, CD2, CD226, CD244, CD247, CD274, CD276, CD28, CD34, CD36, CD38, CD3D, CD3E, CD4, CD40, CD40LG, CD44, CD48, CD5, CD55, CD6, CD7, CD74, CD79B, CD80, CD81, CD86, CD8A, CD8B, CD8B2, CD99, CD99L2, CDC42, CDC73, CDH1, CDH15, CDH2, CDH3, CDH4, CDH5, CDIN1, CDK2, CDK6, CDKN1A, CDKN1B, CDKN2B, CEBPB, CEBPD, CFD, CFH, CFI, CFP, CGAS, CHD7, CHEK1, CHRD, CHST2, CHUK, CIITA, CITED2, CLC, CLCF1, CLCN3, CLDN1, CLDN10, CLDN11, CLDN14, CLDN15, CLDN16, CLDN17, CLDN18, CLDN19, CLDN2, CLDN20, CLDN22, CLDN23, CLDN25, CLDN3, CLDN34, CLDN4, CLDN5, CLDN8, CLDN9, CMKLR1, CMTM3, CNOT7, CNTFR, CNTN1, CNTN2, CNTNAP1, CNTNAP2, COCH, COLEC11, CPSF4, CR1L, CREB1, CREBBP, CRISP2, CRLF1, CRLF2, CRP, CRTAM, CSE1L, CSF1, CSF2RA, CSF2RB, CSF3R, CSK, CSMD3, CSNK1E, CST7, CTLA4, CTNNB1, CTSB, CTSE, CTSK, CTSL, CTSS, CTSV, CUEDC2, CUL1, CX3CL1, CX3CR1, CXCL12, CXCL13, CXCL8, CXCR1, CXCR4, CXCR5, CYBA, CYBB, CYCS, CYFIP1, CYFIP2, CYLD, CYP8B1, CYRIB, CYSLTR1, CYTH1, CYTH3, CYTH4, DAPK1, DCLRE1C, DCN, DCTN1, DCTN2, DCTN3, DCTN4, DCTN5, DCTN6, DDX3X, DHX15, DHX33, DHX36, DHX58, DNAJB1, DNAJC3, DNASE1, DNM1L, DOCK8, DUSP10, DUSP3, DYNC1H1, DYNC1I1, DYNC1I2, DYNC1LI1, DYNC1LI2, DYNC2H1, DYNC2LI1, DYNLL1, DYNLL2, DYNLRB1, DYNLRB2, DYNLT1, DYNLT3, DYSF, E2F4, E2F5, EDA, EFNB2, EGF, EGFR, EGR1, EGR3, EIF2AK1, EIF2AK2, EIF2AK3, EIF2AK4, EIF2B1, EIF2B2, EIF2B3, EIF2B4, EIF2B5, EIF2S1, EIF4EBP1, EIF6, ELMO1, ELMO2, ENDOU, ENPP2, EOMES, EP300, EPRS1, EPYC, ERAP1, ERBIN, EREG, ERVW-1, ESAM, EXOC2, EXOC4, EXOC5, EXOC7, F3, F7, FADD, FANCA, FAS, FASLG, FBN1, FBXO22, FBXO25, FBXO32, FBXO7, FBXW7, FCER1G, FCN2, FDPS, FER, FES, FGF10, FGL1, FHOD1, FKBP1A, FKBP1B, FLNA, FLNB, FLNC, FLT3, FLVCR1, FMOD, FN1, FOS, FOXG1, FOXO1, FOXO3, FOXO4, FOXO6, FRK, FSHB, FST, FTH1, FYB1, FYCO1, FYN, FZD4, FZD7, G3BP1, G3BP2, G6PC1, G6PC2, G6PC3, GABARAPL1, GABARAPL2, GABPA, GADD45A, GADD45B, GADD45G, GAPDH, GATA3, GBP1, GBP7, GCC2, GCH1, GCNT1, GCNT4, GDF5, GDF6, GDF7, GFI1, GFRA2, GFRA4, GHR, GLG1, GNAS, GNLY, GPATCH3, GPER1, GPR137B, GPR18, GPR183, GPR35, GPR55, GPRC6A, GRAMD4, GRB2, GREM1, GREM2, GRM1, HCFC2, HCK, HDAC4, HELLS, HES1, HEXB, HHLA2, HLA-C, HLA-DMA, HMCES, HMGB1, HMGB2, HMGB3, HNRNPUL1, HOMER1, HOMER2, HOMER3, HOXA3, HOXA5, HOXB6, HRAS, HRH1, HSP90AA1, HSP90AB1, HSP90B1, HSPA9, HSPD1, ICOS, ICOSLG, ID1, ID2, ID3, ID4, IFIH1, IFIT5, IFNA1, IFNA13, IFNAR1, IFNAR2, IFNB1, IFNG, IFNGR1, IFNGR2, IFNL3, IFNLR1, IFNW1, IGF1, IGF1R, IGF2, IGFBP2, IGSF1, IGSF11, IHH, IKBKB, IKBKE, IKZF1, IL10, IL10RA, IL10RB, IL11RA, IL12A, IL12B, IL12RB1, IL12RB2, IL13, IL13RA1, IL13RA2, IL15, IL15RA, IL16, IL17RA, IL17RD, IL17REL, IL18, IL18R1, IL18RAP, IL1B, IL1R1, IL1R2, IL1RAP, IL1RAPL1, IL2, IL20RA, IL20RB, IL21, IL21R, IL22RA2, IL23A, IL2RA, IL2RB, IL2RG, IL31RA, IL33R, IL34, IL36R, IL4, IL4R, IL5, IL5RA, IL6, IL6R, IL7, IL7R, IL9R, ILRUN, IMPDH2, INHBA, INHBB, INHBE, INPP5D, INPPL1, INS-IGF2, INSR, IRAK1BP1, IRAK2, IRAK4, IRF1, IRF2, IRF3, IRF5, IRF6, IRF7, IRF8, IRF9, IRS2, IRS4, ISG20, ITGA3, ITGA4, ITGA6, ITGA7, ITGA8, ITGA9, ITGAV, ITGB1, ITGB2, ITGB3, ITGB7, ITGB8, ITPR1, ITPR2, ITPR3, JAG1, JAK1, JAK2, JAM2, JAM3, JCHAIN, JUN, KARS1, KAT7, KHDRBS1, KIF5B, KIF5C, KIT, KLC1, KLC4, KLF2, KLHL6, KPNA1, KPNA2, KPNA3, KPNA4, KPNA5, KPNA6, KPNA7, KRAS, KSR1, LAMP1, LAT2, LBP, LCK, LDB1, LEAP2, LEF1, LEFTY2, LEPR, LFNG, LGALS12, LGALS13, LGALS3, LGR4, LIFR, LIG4, LOC102724197, LPXN, LRCH1, LRP8, LRRC4C, LSP1, LTB4R, LTBP1, LY86, LY96, LYN, M6PR, MADCAM1, MAEA, MAFB, MALT1, MAP1LC3A, MAP1LC3B2, MAP1LC3C, MAP2K1, MAP2K2, MAP2K3, MAP2K4, MAP2K6, MAP3K1, MAP3K14, MAP3K7, MAP3K8, MAPK1, MAPK10, MAPK11, MAPK12, MAPK13, MAPK14, MAPK8, MAPK9, MAPKAPK2, MAPKAPK3, MARCHF1, MARCHF8, MASP1, MASP2, MAVS, MB, MBL2, MCU, MDM2, MED1, MEIS1, MFN1, MFN2, MFSD6, MICA, MIF, MILR1, MLH1, MLKL, MMP9, MOG, MPP1, MPZ, MPZL1, MRAS, MSH2, MSH3, MSH6, MSTN, MT-CO2, MTOR, MTUS1, MTX1, MUC5B, MUC6, MX1, MYC, MYD88, MYH9, MYL10, MYL11, MYL12A, MYL12B, MYL2, MYL9, MYO1G, MYO6, N4BP1, NAMPT, NBL1, NCAM1, NCAM2, NCK1, NCKAP1, NCKAP1L, NDRG1, NDST2, NECTIN1, NECTIN3, NEDD9, NEGR1, NEK7, NEO1, NFAM1, NFASC, NFATC1, NFATC2, NFATC3, NFIL3, NFKB1, NFKB2, NFKBIA, NFKBIB, NHEJ1, NINJ1, NKAPL, NLGN1, NLGN3, NLGN4X, NLK, NLRC3, NLRC5, NLRX1, NMBR, NMI, NOD1, NODAL, NOG, NOS2, NR1H3, NR1H4, NRAS, NRCAM, NRROS, NRXN1, NRXN3, NTN1, NTNG1, NTNG2, NTRK1, NUB1, NUP98, NXF1, NXT2, OASL, OCLN, ONECUT1, OPRK1, ORAI1, OSMR, OTUD4, OTUD5, OTULIN, OXSR1, P2RX7, PABPN1, PABPN1L, PAFAH1B1, PAG1, PAK1, PAK3, PANX1, PARK7, PARP1, PARP9, PATZ1, PCK1, PCK2, PDCD1, PDCD1LG2, PDE4D, PDIA3, PDPK1, PECAM1, PFN1, PFN3, PFN4, PGF, PGLYRP2, PHLPP1, PIANP, PIGR, PIK3AP1, PIK3C2A, PIK3C2B, PIK3C2G, PIK3C3, PIK3CA, PIK3CB, PIK3CD, PIK3CG, PIK3R1, PIK3R2, PIK3R3, PIKFYVE, PIN1, PITX2, PKN2, PKNOX1, PLA2G4A, PLCB1, PLCB2, PLCB4, PLCG2, PLEKHM1, PLEKHM2, PLG, PLGLB1, PLK1, PLK2, PLK3, PLK4, PLVAP, PML, PMS2, PODXL, PODXL2, POLQ, POLR1C, POLR1D, POLR2E, POLR2F, POLR2H, POLR2K, POLR2L, POLR3A, POLR3B, POLR3D, POLR3E, POLR3F, POLR3G, POLR3H, POMP, POU2F1, POU2F3, POU4F1, PPP1CA, PPP1CB, PPP1CC, PPP2CA, PPP2CB, PPP2R3C, PPP3CA, PPP3CB, PPP3CC, PPP3R1, PRAM1, PRDX1, PRELID1, PRKAA1, PRKAA2, PRKAB1, PRKAB2, PRKAG1, PRKAG2, PRKAG3, PRKAR1A, PRKCA, PRKCB, PRKCD, PRKCH, PRKCZ, PRKDC, PRLR, PRSS2, PRSS3, PSMA1, PSMA2, PSMA3, PSMA4, PSMA5, PSMA6, PSMA7, PSMB1, PSMB2, PSMB3, PSMB4, PSMB7, PSMC1, PSMC2, PSMC3, PSMC5, PSMC6, PSMD1, PSMD11, PSMD12, PSMD13, PSMD14, PSMD2, PSMD3, PSMD4, PSMD6, PSMD7, PSMD9, PSME3, PSME4, PSMF1, PSPC1, PSTPIP1, PTAFR, PTEN, PTGER4, PTGS2, PTK2, PTK2B, PTPN11, PTPN22, PTPRC, PTPRD, PTPRF, PTPRJ, PTPRM, PTPRS, PTX3, PURA, RAB11A, RAB11B, RAB11FIP2, RAB2B, RAB5A, RAB5B, RAB5C, RAB7A, RAB7B, RAB9A, RAB9B, RABL3, RAC1, RAC2, RAE1, RAF1, RAG1, RAG2, RALA, RARRES2, RASSF2, RB1, RBL1, RBL2, RBX1, RC3H1, REL, RELA, RELB, REV1, RGMA, RGMB, RHEB, RHOA, RHOB, RHOG, RHOH, RHOJ, RIF1, RILP, RIPK1, RIPK2, RIPK3, RIPOR2, RNASEL, RNF185, ROCK1, ROCK2, RORA, RPS14, RPS3, RPS6KA3, RPS6KB1, RPS6KB2, RRAS2, RSAD2, RTEL1, RUNX1, S100A10, S100A14, S1PR1, S1PR4, SAMHD1, SAMSN1, SASH3, SATB1, SBNO2, SCAP, SCARB1, SCG2, SDC1, SDC2, SDC3, SDC4, SEC14L1, SEC14L2, SELE, SELP, SELPLG, SEM1, SEMA7A, SERPINB10, SETD7, SFPQ, SGK1, SGK2, SGK3, SH2D1A, SH2D1B, SIGLEC1, SIKE1, SIN3A, SIRT1, SKIC8, SKIL, SKP1, SKP2, SLA, SLC12A2, SLC25A38, SLC25A4, SLC25A5, SLC25A6, SLC26A6, SLC39A10, SLC7A11, SLC8B1, SLITRK1, SLITRK2, SLITRK4, SLITRK5, SLITRK6, SMAD1, SMAD3, SMAD4, SMAD5, SMAD6, SMAD7, SMAD9, SMARCD1, SMARCD2, SMARCD3, SMUG1, SMURF1, SMURF2, SNX33, SNX9, SOCS1, SOCS3, SOCS5, SOCS6, SOD2, SOS1, SOS2, SOX9, SP1, SP3, SPP1, SPPL2A, SPPL2B, SRC, SRF, SRPK1, SRSF1, SRSF2, SRSF3, SRSF4, SRSF5, SRSF6, SRSF7, STAP1, STAT1, STAT2, STAT3, STAT6, STING1, STK10, STK11, STK39, STK4, STX7, STYK1, SUCNR1, SUGT1, SYK, SYNCRIP, SYNE1, TAB1, TAB2, TAB3, TANK, TAP1, TAP2, TAPBP, TAPBPL, TASL, TBK1, TBKBP1, TBX21, TCF21, TCF7, TCF7L1, TCF7L2, TEC, TERT, TESC, TESPA1, TF, TFDP1, TFEB, TFRC, TGFB1, TGFB2, TGFB3, TGFBR1, TGFBR2, TGFBR3, TGIF1, TGIF2, THBS1, THEMIS, THEMIS2, THSD4, THY1, TICAM1, TIFA, TIRAP, TKFC, TLR3, TLR4, TLR5, TLR7, TMEM229B, TMEM64, TMOD3, TMPRSS2, TMPRSS4, TNFAIP1, TNFAIP3, TNFRSF10B, TNFRSF13B, TNFRSF13C, TNFRSF1A, TNFRSF1B, TNFRSF21, TNFRSF8, TNFSF10, TNFSF11, TNFSF13B, TNFSF8, TNIP1, TNIP2, TNIP3, TNK2, TOLLIP, TOMM70, TOP2B, TOX, TP53, TP53BP1, TPD52, TRADD, TRAF2, TRAF3, TRAF3IP2, TRAF5, TRAF6, TRAFD1, TRAT1, TRIB1, TRIL, TRIM13, TRIM14, TRIM25, TRIM44, TRIM58, TRIM59, TRIM62, TRIM8, TRPM2, TRPM7, TRPV2, TSC1, TSC2, TSPAN6, TTLL8, TUBA1C, TUBA3D, TUBA3E, TUBA4A, TUBA4B, TUBAL3, TUBB, TUBB1, TUBB2A, TUBB2B, TUBB3, TUBB4B, TUBB6, TXLNA, TXN, TXN2, TXNIP, TYK2, TYR, UBA5, UBASH3A, UBASH3B, UFL1, UNC93B1, UNG, USO1, USP7, VAMP3, VAMP7, VCAM1, VCAN, VDAC1, VDAC2, VDAC3, VEGFA, VEGFC, VEGFD, VPREB3, VPS11, VPS16, VPS18, VPS33A, VPS39, VPS41, VSIG4, VTCN1, VTN, WASF3, WASL, WDFY1, WNT5A, XG, XIAP, XPO1, XRCC4, YES1, YWHAE, ZAP70, ZBTB1, ZBTB46, ZC3H12A, ZFPM1, ZFYVE16, ZFYVE9, ZNF302, ZNF555, ZNF746, ZPBP2
